Gene lists read by software from the paper's tables and supplementary files (Rummagene). Names were converted to human gene symbols, whatever the organism studied; row order is not kept.

Genes (5): C3, C4A, CNR1, CRP, ESR1
Column: main.nxml-Table_6-Unnamed_0

Paper: PMC11268104
